Paper: PMC10185548 (part 3 of 3)
Gene lists read by software from the paper's tables and supplementary files (Rummagene). Names were converted to human gene symbols, whatever the organism studied; row order is not kept.

Column: 42003_2023_4791_MOESM7_ESM.xlsx-MAYO_cis-eQTL-ENSG00000226686
Caption: approach we and others have demonstrated across a broad range of diseases and data types24,69,73–77,79–81,12**5**  Supplementary Data 5
Genes (2251): AADAT, ABCA6, ABCA8, ABCC8, ABHD12, ABHD15, ABHD16B, ABITRAM, ABL2, ABLIM3, ABO, ABTB2, ACADS, ACAP2, ACCS, ACE, ACKR2, ACKR4, ACOT1, ACOT13, ACOT2, ACOT4, ACOT6, ACOX3, ACP6, ACSF2, ACSL5, ACTR3C, ACTR8, ACVRL1, ACY3, ADA, ADA2, ADAD2, ADAM15, ADAM22, ADAM32, ADAMTS13, ADAMTS14, ADAMTS18, ADAMTS19, ADAMTS5, ADAMTS8, ADAMTSL2, ADAT1, ADCK2, ADCY10, ADCY3, ADCY4, ADGRE5, ADHFE1, ADI1, ADIPOR1, ADPRH, ADRA1D, ADRB1, AEBP1, AFF3, AFG1L, AFG2B, AGA, AGAP1, AGAP4, AGAP9, AGMAT, AGPAT2, AHI1, AHRR, AIFM2, AIMP2, AIRIM, AK3, AK9, AKAP3, AKAP8, AKIP1, AKNA, AKR1C1, AKR1C2, AKTIP, ALDH16A1, ALDH1L2, ALDH6A1, ALDH8A1, ALDOB, ALG6, ALG8, ALPK3, ALS2CL, AMACR, AMFR, AMH, AMIGO3, AMPD3, AMT, AMZ1, AMZ2, ANAPC13, ANGPTL1, ANKDD1B, ANKEF1, ANKRD18A, ANKRD18B, ANKRD27, ANKRD30BL, ANKRD36, ANKRD36B, ANKRD42, ANKRD65, ANKS1A, ANO2, ANO7, ANXA11, ANXA5, AP1G1, AP1S1, AP1S3, AP4B1, AP5B1, APBA1, APBB2, APC2, APIP, APOBEC3G, APOL4, APOLD1, APP, AQP11, AQP3, AQP5, ARF4, ARHGAP22, ARHGAP25, ARHGAP28, ARHGAP33, ARHGAP45, ARHGEF16, ARHGEF19, ARHGEF2, ARHGEF4, ARID3A, ARL14EP, ARL16, ARL17A, ARL17B, ARL6IP5, ARNT, ARPC2, ARPC4-TTLL3, ARSA, ARSB, ART3, ARV1, AS3MT, ASAH1, ASAH2B, ASB4, ASB5, ASB7, ASIC1, ASNSD1, ASPDH, ATAD3C, ATAD5, ATG16L1, ATG7, ATIC, ATP10B, ATP11A, ATP23, ATP2A3, ATP5IF1, ATP5MC2, ATP6V1E2, ATXN7L3B, AURKC, B3GALNT2, B3GALT5, B3GALT9, B3GLCT, BAAT, BAG6, BAIAP3, BAK1, BASP1, BATF3, BBS10, BBS4, BBS9, BCAT1, BCL3, BCO2, BCR, BDH2, BDKRB2, BET1L, BHMT, BICD1, BID, BIN3, BIVM-ERCC5, BKGD, BLOC1S2, BLOC1S3, BLTP3A, BMAL2, BMP8A, BNIP1, BOLA2, BORA, BORCS6, BORCS7, BPHL, BRD2, BRD3, BRD3OS, BRIP1, BSDC1, BSPRY, BTBD2, BTBD6, BTN2A1, BTN2A2, BTN3A2, C12orf75, C14orf180, C15orf40, C16orf46, C17orf100, C17orf107, C17orf114, C19orf12, C19orf53, C1GALT1, C1QTNF3, C1QTNF6, C1orf115, C1orf159, C1orf167, C1orf174, C1orf50, C1orf56, C20orf203, C20orf96, C3orf80, C4A, C4orf33, C5orf63, C6orf62, C7orf25, C8orf58, C9orf78, CA11, CA12, CA13, CA3, CAB39L, CABCOCO1, CACNG8, CADPS, CALHM6, CALN1, CAMLG, CAMTA2, CAPG, CAPN5, CAPN9, CAPRIN2, CAPS2, CARD9, CASP8, CASQ1, CAST, CATSPERE, CATSPERT, CATSPERZ, CAV1, CAV2, CBLN3, CBR3, CBR4, CBX3, CBX4, CC2D1B, CCBE1, CCDC110, CCDC112, CCDC122, CCDC124, CCDC13, CCDC142, CCDC149, CCDC154, CCDC157, CCDC158, CCDC167, CCDC169-SOHLH2, CCDC170, CCDC171, CCDC174, CCDC18, CCDC181, CCDC32, CCDC40, CCDC66, CCDC69, CCDC7, CCDC74A, CCDC74B, CCDC77, CCDC8, CCDC82, CCDC86, CCDC88B, CCDC9B, CCER2, CCNB1IP1, CCNO, CCSER1, CCT6B, CCZ1, CCZ1B, CD151, CD27, CD38, CD40, CD46, CD52, CD59, CD6, CD68, CD82, CDA, CDC25A, CDC25B, CDC42EP4, CDC7, CDCA3, CDCA7L, CDCA8, CDH3, CDHR1, CDK10, CDK3, CDKL1, CDON, CDS2, CEACAM19, CEBPZ, CEBPZOS, CEND1, CENPE, CENPH, CENPO, CENPP, CENPQ, CENPV, CENPX, CEP15, CEP19, CEP192, CEP63, CEP89, CERS5, CFAP119, CFAP410, CFAP418, CFAP61, CFAP74, CFAP97, CFD, CFH, CFI, CHAD, CHAF1A, CHAMP1, CHCHD2, CHIT1, CHMP2B, CHRM5, CHRNA5, CHRNB1, CHRNE, CHST12, CHURC1, CIAO3, CIB2, CISD2, CITED2, CKAP2, CKS2, CLDN9, CLEC11A, CLEC5A, CLGN, CLHC1, CLTA, CLTCL1, CLUL1, CLXN, CMKLR1, CNDP2, CNKSR1, CNN2, CNOT6, CNOT8, CNOT9, CNTN6, CNTNAP3B, CNTROB, COA6, COG5, COL11A2, COL16A1, COL18A1, COL28A1, COL6A1, COL6A2, COLEC11, COLGALT2, COMMD10, COMMD2, COQ10B, COQ5, COQ8B, CORO7, CORO7-PAM16, COX10, COX11, COX19, COX6B1, COX7A1, CP, CPAP, CPM, CPNE1, CPNE8, CPNE9, CPSF1, CPSF2, CPSF4, CPVL, CR1, CRCP, CRHR1, CRIPT, CROCC, CRYBG1, CRYL1, CRYZ, CSDC2, CSGALNACT2, CSNK2A1, CSRP2, CSTB, CTBP2, CTDNEP1, CTDP1, CTNS, CTSH, CTSK, CTSS, CTU2, CTXN3, CTXND1, CWC15, CWF19L1, CYB561, CYB5A, CYBRD1, CYP17A1, CYP21A2, CYP2D6, CYP3A5, CYP4F12, CYP4F3, CYP4V2, CYREN, CYTH2, CYTIP, CZIB, D2HGDH, DACT1, DACT2, DAP, DARS2, DBF4B, DBH, DBT, DCAF13, DCHS1, DCPH1, DCT, DCTD, DCTN4, DDO, DDT, DDTL, DDX11, DDX25, DDX42, DDX51, DDX55, DDX59, DECR2, DEMA1, DENND10, DENND1C, DENR, DESI1, DGCR6, DHFR, DHODH, DHRS1, DHRS4, DHRS4L2, DHRS7, DIMT1, DIPK1C, DIS3L, DISP3, DMGDH, DMTN, DNAAF1, DNAAF10, DNAAF19, DNAH5, DNAH6, DNAH7, DNAI4, DNAJB7, DNAJB9, DNAJC15, DNAJC5G, DNALI1, DNLZ, DOCK8, DOK6, DOK7, DPM2, DPP4, DPYSL4, DPYSL5, DR1, DRAM2, DRAXIN, DRC2, DRC4, DRC8, DRD2, DRGX, DSCAM, DSCAML1, DSCC1, DSEL, DTD2, DUS3L, DUSP1, DVL1, DYDC2, DYNC1LI2, DYNC2I1, DYNLT2B, DYRK1A, DYRK4, EBF1, EBPL, ECD, ECHDC1, ECHDC3, ECI2, ECPAS, ECRG4, ECT2L, EDN3, EEF1AKMT2, EEF1AKMT3, EFCAB11, EFCAB13, EFCAB5, EFCAB6, EFCAB7, EFEMP1, EFHB, EFHC1, EHMT1, EIF2A, EIF2AK1, EIF2AK4, EIF3CL, EIF5A, ELAC2, ELF1, ELP3, EMC1, EMC4, EMG1, EMILIN2, EMILIN3, EML1, ENDOG, ENGASE, ENPP5, ENTPD7, EOGT, EPCAM, EPG5, EPHA7, EPN1, EPN2, EPS8L2, ERAP1, ERAP2, ERCC3, ERFE, ERGIC3, ERICH1, ERICH2, ERO1B, ERV3-1, ERVH48-1, ESD, ESR1, ESYT3, ETAA1, ETFB, ETFRF1, ETV1, EVPL, EXOC3, EXOC4, EXOSC5, EXOSC6, EXT2, EYA4, F13A1, F2R, FAHD1, FAIM, FAM120B, FAM131C, FAM13A, FAM149A, FAM151A, FAM153A, FAM163A, FAM167A, FAM178B, FAM187A, FAM221A, FAM228B, FAM229B, FAM240C, FAM47E, FAM53B, FAM53C, FAM86B1, FAM86B2, FAM89A, FANK1, FARS2, FAS, FASTKD1, FASTKD3, FASTKD4, FBXO38, FBXO42, FCRLB, FDXR, FEM1A, FEZ2, FEZF2, FGD4, FGFBP3, FGFR1OP2, FGFR4, FIG4, FIGNL1, FIRRM, FKBP11, FLACC1, FLG, FLT3, FLVCR1, FLYWCH1, FMO2, FMO5, FN3K, FN3KRP, FOS, FOXN2, FOXRED1, FOXRED2, FPGT, FPGT-TNNI3K, FRA10AC1, FRAT2, FREM1, FREM2, FTCD, FTCDNL1, FTSJ3, FXYD2, GAA, GALK1, GALM, GALNT10, GALNT16, GALNT6, GALNT8, GALNTL5, GAN, GAR1, GASK1A, GATAD2A, GATC, GBP3, GCDH, GCH1, GCLM, GEMIN7, GEN1, GET1, GFER, GFM1, GFM2, GFRA1, GGACT, GGCT, GGH, GHDC, GHRL, GIMAP4, GIMAP8, GINM1, GINS3, GIPC3, GLIPR1L2, GLMP, GLP2R, GLRX5, GLT8D2, GMPPB, GNA11, GNA15, GNAI1, GNAQ, GNB3, GNL3, GNLY, GNMT, GNPAT, GNPDA2, GOLGA6L4, GOLGA7, GORAB, GOSR1, GP6, GPD1L, GPNMB, GPR108, GPR135, GPR180, GPR35, GPR55, GPR65, GPRIN3, GPSM2, GPX4, GRAMD1A, GREB1, GREM1, GREM2, GRHPR, GRID2, GRK4, GRPEL1, GSAP, GSDMD, GSDME, GSG1L, GSTM1, GSTM2, GSTM3, GSTM4, GSTM5, GSTO2, GSTP1, GSTT2, GSTT2B, GTF2H2, GTF2H2C, GTF2H4, GTPBP3, GUCA1A, GUCA1B, GUF1, GUSB, H1-0, H6PD, HAAO, HAGH, HAPLN3, HAUS1, HAUS4, HAUS6, HAX1, HBQ1, HBS1L, HCN3, HDHD3, HEATR3, HECTD2, HELB, HELZ2, HEMK2, HERC5, HERPUD1, HES6, HEY1, HEY2, HFE, HFM1, HGFAC, HHAT, HHATL, HIBADH, HIBCH, HIGD1A, HINFP, HK2, HKDC1, HLA-A, HLA-C, HLA-DMA, HLA-DOA, HLA-DPA1, HLA-DPB1, HLA-DQA1, HLA-DQB1, HLA-DRB1, HLA-DRB5, HLX, HMBS, HMGB1, HMGXB3, HNMT, HOGA1, HOMER3, HOXD1, HP, HPGD, HPGDS, HPR, HPS1, HPS4, HRAS, HRCT1, HRNR, HS3ST3B1, HSD17B11, HSD17B12, HSD17B13, HTR1F, HTR3B, HYAL3, HYI, ICAM3, ICMT, IDI2, IFI16, IFI27L1, IFI44, IFIT1, IFIT5, IFITM10, IFITM3, IFNAR2, IFNGR1, IFRD1, IFT122, IFT27, IFT38, IFT46, IFT74, IFT80, IFT88, IGF2, IGFBP5, IGFBP7, IGFL4, IGHMBP2, IKBIP, IL10RB, IL11RA, IL12A, IL15, IL17RA, IL17RC, IL18R1, IL21R, IL32, IL33R, IL4I1, IMPA1, INF2, ING2, INHBA, INIP, INPP5B, INPP5E, INS-IGF2, INSM1, INTS1, INTS10, IPO8, IPPK, IQANK1, IQCB1, IQCH, IQCN, IQGAP3, IRAG1, IRAK1BP1, ISLR2, ISY1, ITGA8, ITGB3BP, ITGB4, ITGB7, ITIH4, ITPA, ITPR1, ITPR2, IVD, JAKMIP3, JARID2, JUNB, JUP, KANSL1, KATNAL1, KBTBD12, KCNE3, KCNK7, KCNMA1, KCNMB1, KCNN4, KCNS3, KCTD21, KCTD7, KDM7A, KIAA0319, KIAA1143, KIAA2012, KIF12, KIF15, KIF16B, KIF25, KLB, KLHDC1, KLHL1, KLHL29, KLHL32, KLHL9, KLK10, KLK6, KLKB1, KLRC2, KLRC3, KLRC4, KLRG1, KLRK1, KMT5C, KNCN, KNOP1, KNSTRN, KRABD2, KRI1, KRTAP5-2, KYAT3, L3HYPDH, LACC1, LACTB, LAMTOR1, LAMTOR3, LARS1, LARS2, LAYN, LCA5L, LCN12, LCN15, LCNL1, LDAH, LDLRAD3, LDLRAP1, LEFTY1, LEMD3, LGR6, LIAT1, LIG3, LIG4, LILRA2, LILRA4, LILRB1, LIMS1, LIN52, LINC02210-CRHR1, LINGO2, LINS1, LIPG, LIPT1, LMF1, LMOD1, LNP1, LNX1, LOC441239, LONP1, LONP2, LPAR3, LPIN1, LPIN2, LRIF1, LRMDA, LRP2, LRP2BP, LRP6, LRPAP1, LRPPRC, LRRC2, LRRC23, LRRC27, LRRC37A, LRRC37A2, LRRC37B, LRRC39, LRRC45, LRRC56, LRRC61, LRRC7, LRRCC1, LRRK2, LRWD1, LSG1, LSM7, LSP1, LTBP1, LTBR, LTF, LURAP1L, LXN, LY6G5C, LY6K, LY86, LYRM2, LYRM4, LYRM9, LYSMD4, LYZ, LZTS1, M6PR, MAB21L1, MADCAM1, MAEL, MAGI2, MAK, MAMDC4, MAN2B2, MAN2C1, MANBAL, MAP1LC3A, MAP3K20, MAP4, MAPDA, MAPK10, MAPK12, MAPRE1, MARCHF2, MARK2, MARVELD3, MAST4, MASTL, MATN1, MBD6, MCAT, MCCC1, MCF2L, MCFD2, MCM3, MCM3AP, MCM8, MCPH1, MCUR1, MDH1B, ME2, MED10, MED15, MED16, MED17, MED24, MED30, MED31, MEI1, MEIOB, MEPCE, MET, METTL14, METTL15, METTL18, METTL22, METTL27, METTL2B, METTL4, MFF, MGAM, MGAT3, MGME1, MGMT, MGP, MGRN1, MGST2, MGST3, MICA, MICAL1, MICB, MIER1, MIMS2, MINAR1, MINK1, MIPEP, MISP3, MKNK1, MKRN1, MLKL, MLST8, MMAA, MMEL1, MMP24OS, MMP25, MMRN1, MMRN2, MNS1, MOGS, MORN2, MORN4, MOV10L1, MPHOSPH6, MPI, MPP7, MPPED1, MPZ, MRAP, MRE11, MRFAP1L2, MRI1, MRPL10, MRPL14, MRPL18, MRPL20, MRPL21, MRPL37, MRPL43, MRPL53, MRPL54, MRPS18C, MRPS22, MRPS27, MRPS7, MRTO4, MS4A14, MS4A4A, MSH3, MSH4, MSR1, MTARC2, MTBP, MTERF4, MTFR1L, MTG1, MTG2, MTHFR, MTHFS, MTHFSD, MTNAP1, MTPAP, MTRF1, MTRF1L, MTRR, MTUS1, MUC20, MUC4, MUC5B, MUC6, MUL1, MXRA7, MYADM, MYADML2, MYCBPAP, MYLK4, MYO5C, MYOM2, NAA25, NAAA, NAALAD2, NAGA, NAGK, NAGPA, NAGS, NAPRT, NAPSA, NARF, NARS1, NARS2, NAXE, NBEAL2, NBN, NBPF1, NBPF3, NCBP2AS2, NCKIPSD, NCLN, NCS1, NDRG1, NDST1, NDUFA6, NDUFAF1, NDUFAF2, NDUFAF4, NDUFS1, NDUFS2, NDUFS5, NEB, NECTIN3, NEIL2, NEK5, NELFA, NELFB, NELFCD, NEMP1, NFIL3, NFU1, NHLH1, NICN1, NINL, NIP7, NIPAL1, NIPSNAP3A, NKAIN1, NKAIN4, NLRC3, NLRP2, NME1, NME5, NME6, NME9, NMRAL1, NMRK1, NOB1, NOC3L, NOL10, NOL4, NOL6, NOM1, NOMO1, NOP10, NOS1, NOS2, NOTCH4, NOTUM, NPAS3, NPC2, NPHP3, NPHP4, NPIPA5, NPIPA9, NPIPB2, NPLOC4, NPM1, NPPA, NPRL3, NPY2R, NQO2, NRAP, NRBF2, NRDC, NRG4, NSA2, NSG1, NSG2, NSUN2, NT5C3A, NT5C3B, NTAQ1, NTN4, NTN5, NTPCR, NUB1, NUDC, NUDT14, NUDT19, NUDT2, NUDT22, NUDT3, NUDT7, NUDT8, NUP107, NUP210L, NUP42, NUP50, NUP54, NUP62, NUP85, NUP88, NUPR2, NUSAP1, OCA2, OCEL1, ODAD1, OGFR, OPN4, OR2L13, OR2W3, OR7A5, ORMDL1, OSBP2, OSGEP, OSGIN1, OSGIN2, OSTM1, OTOS, OTUD3, OTUD7A, OVGP1, OXCT1, OXTR, P2RX5, P2RY2, P2RY6, P3H2, P3H3, PAAF1, PABPC4, PABPN1L, PACRG, PACRGL, PACSIN2, PADI4, PAH, PAK4, PALB2, PALD1, PAOX, PARP8, PASK, PAWR, PAX7, PAX8, PAXX, PCBP3, PCCA, PCDHB10, PCDHB12, PCDHB2, PCDHB3, PCDHB7, PCDHB8, PCED1B, PCGF3, PCGF6, PCK2, PCM1, PCNX1, PCYT1A, PDCD2, PDCD5, PDE3B, PDE9A, PDGFC, PDGFRL, PDHB, PDHX, PDIA2, PDK1, PDLIM4, PDSS2, PDZRN4, PEBP1, PEBP4, PELI2, PENK, PEPD, PERP, PEX5, PEX6, PFKL, PGAM5, PGAP3, PGD, PGGHG, PGM2, PGPEP1, PGS1, PHACTR4, PHC1, PHF13, PHLDB3, PHLPP1, PHOSPHO2, PHYHIP, PIBF1, PICK1, PIF1, PIGC, PIGL, PIGN, PIGQ, PIGX, PIGZ, PIK3CA, PILRA, PILRB, PINK1, PIRT, PITRM1, PIWIL2, PKD1L1, PKD2L1, PKMYT1, PKP1, PLA2G4C, PLA2G7, PLAC8, PLAC9, PLB1, PLCG2, PLEKHA6, PLEKHG2, PLEKHH2, PLOD2, PLPPR1, PMAIP1, PMM2, PNLDC1, PNP, PNPLA2, PNPLA5, PNPLA7, POGLUT1, POLD1, POLDIP2, POLE, POLG2, POLI, POLM, POLR1A, POLR1B, POLR1D, POLR1E, POLR1H, POLR2E, POLR2J2, POLR3D, POMC, POMZP3, PPA1, PPIE, PPIL3, PPM1M, PPOX, PPP1CB, PPP1R12C, PPP1R16B, PPP1R18, PPP1R21, PPP2R1B, PPP2R3C, PPP3CC, PPP6C, PPP6R2, PPT2, PPTC7, PRDM15, PRIMPOL, PRKAA2, PRKCA, PRKCG, PRKD2, PRKG1, PRMT1, PRODH, PROM1, PROSER3, PRPH2, PRPSAP1, PRPSAP2, PRR4, PRSS36, PRSS51, PSAT1, PSMA2, PSMB1, PSMD13, PSMD5, PSMF1, PSMG1, PSORS1C1, PSPH, PTCHD4, PTGER3, PTGIS, PTGR2, PTGS1, PTK2, PTK6, PTN, PTPN12, PTPN18, PTPRCAP, PTPRK, PVR, PVRIG, PWWP3A, PXDN, PYCR2, PYROXD2, QPRT, QRSL1, R3HDM4, RAB27A, RAB35, RAB3IL1, RAB6C, RABGEF1, RAC1, RAD51C, RAD9A, RADIL, RAET1G, RAI1, RALGAPA1, RAN, RANBP10, RARRES1, RBAK, RBBP6, RBBP9, RBL2, RBM20, RBM33, RBMS1, RBPMS2, RCBTB1, RCCD1, RCVRN, RDH13, RDH5, REEP6, RERG, RETREG3, RETSAT, REV3L, RFC4, RFLNB, RFPL2, RFPL3, RFT1, RGMA, RGR, RGS5, RHBDF1, RHCE, RHD, RHOD, RHPN2, RIC3, RIC8A, RILP, RIMBP2, RINL, RIOK1, RITA1, RLBP1, RMDN1, RMDN3, RMI2, RMND1, RMP64, RNASE6, RNASEH1, RNASEH2B, RNASEL, RNF123, RNF14, RNF149, RNF166, RNF169, RNF212, RNF214, RNF216, RNF24, RNF32, RNF39, ROCK2, ROPN1B, ROR1, RP9, RPA1, RPA2, RPA3, RPL10A, RPL12, RPL28, RPL29, RPL8, RPL9, RPLP2, RPRD1B, RPS18, RPS2, RPS23, RPS25, RPS26, RPS28, RPS3A, RPS7, RPS8, RPS9, RPUSD3, RRAGA, RRM1, RRN3, RRP12, RRP15, RRP7A, RSAD2, RSPH10B, RSPH10B2, RSPH3, RSPO4, RSPRY1, RSU1, RTL10, RTN4, RTP1, RTP4, RUBCNL, RUNX2, RUVBL2, RWDD2B, RWDD3, RXYLT1, RYR1, S100A10, S100A13, SAAL1, SACK1H, SAMD9L, SANBR, SAP18, SAPCD1, SAR1A, SARDH, SASH1, SAXO2, SAXO6, SAYSD1, SBSPON, SCAP, SCART1, SCD5, SCFD2, SCG3, SCGB2B2, SCIMP, SCIN, SCN11A, SCN7A, SCRG1, SCRN2, SCUBE1, SCYL3, SDHAF4, SDHC, SEC14L1, SEC14L6, SEC22A, SEC22C, SEC23A, SEC61G, SELENOF, SELENOH, SELL, SEMA3C, SEMA4D, SEMA4F, SEMA4G, SENP7, SENP8, SEPTIN1, SEPTIN2, SERHL2, SERPINF2, SERPINH1, SERTAD3, SETD4, SETD9, SF3A2, SF3B2, SFRP1, SFTPD, SFXN4, SGCA, SH2B2, SH2D4A, SH2D7, SH3BP2, SH3D19, SH3PXD2B, SHC2, SHISA3, SHISA4, SHLD1, SHLD3, SHPK, SIAH1, SIGIRR, SIGLEC14, SIGLEC16, SIRAL2, SIRPB1, SIRPB2, SIRT3, SIRT5, SKA2, SKIC2, SLC12A8, SLC13A3, SLC16A4, SLC16A8, SLC18A2, SLC19A3, SLC1A7, SLC24A4, SLC25A16, SLC25A24, SLC25A26, SLC25A27, SLC25A30, SLC25A34, SLC25A39, SLC25A41, SLC25A51, SLC26A1, SLC26A8, SLC27A2, SLC27A6, SLC2A11, SLC2A5, SLC2A8, SLC30A9, SLC35A1, SLC35E2B, SLC35F2, SLC35F6, SLC37A1, SLC38A3, SLC38A8, SLC39A4, SLC43A3, SLC44A3, SLC46A3, SLC49A3, SLC51A, SLC5A9, SLC67A1, SLC6A1, SLC6A6, SLC7A9, SLC9A3, SLCO4C1, SLCO5A1, SLFN5, SMAD4, SMAD9, SMARCA2, SMC2, SMCO4, SMDT1, SMIM11, SMIM19, SMIM22, SMIM26, SMIM8, SMN2, SMOC1, SMOC2, SMPD2, SMTNL1, SNAI3, SNAP29, SNAP91, SNCA, SNF8, SNORC, SNRNP27, SNRPB2, SNRPC, SNRPD3, SNRPE, SNUPN, SNX16, SNX19, SOHLH2, SORCS2, SP110, SP140L, SP9, SPAG8, SPAST, SPATA20, SPATA33, SPATA7, SPATC1L, SPEF2, SPG21, SPIRE1, SPMIP1, SPMIP5, SPMIP6, SPNS2, SPON2, SPOUT1, SPSB2, SPTBN4, SPTBN5, SPX, SQLE, SRA1, SRD5A3, SRGAP2C, SRR, SSB, SSBP2, SSR1, ST20-MTHFS, ST3GAL4, ST6GALNAC2, STAG3, STAP2, STEAP1, STEAP1B, STEAP3, STIM1, STING1, STMN4, STMP1, STON1, STON1-GTF2A1L, STPG1, STRN3, STX6, STXBP6, STYXL1, SUDS3, SULT1A1, SULT1A2, SULT4A1, SUMF1, SUMO2, SUPT3H, SURF1, SUSD1, SVBP, SYCE1L, SYMPK, SYNE3, SYNGR1, SYNM, SYNPR, SYT15, TACC3, TAF11, TAF1C, TAMM41, TBC1D22A, TBC1D22B, TBC1D26, TBC1D31, TBC1D4, TBC1D9B, TBL2, TC2N, TCAF1, TCEA3, TCF19, TCFL5, TCN2, TCTN2, TDO2, TDP1, TDP2, TDRD5, TDRD6, TDRD9, TEAD2, TEDC1, TELO2, TEN1, TES, TESC, TEX14, TEX29, TEX9, TFB1M, TFG, TG, TGFA, TGM1, THAP3, THAP5, THBS2, THEM4, THEM6, THG1L, THNSL2, THOC3, THUMPD3, TIE1, TIGD5, TIGD6, TIMM10, TIMM13, TIMM44, TIMP4, TIPIN, TIRAP, TJP3, TLCD3A, TLCD4-RWDD3, TLL2, TMC4, TMCO1, TMED3, TMEM126A, TMEM130, TMEM132E, TMEM167A, TMEM17, TMEM171, TMEM185B, TMEM220, TMEM230, TMEM235, TMEM255B, TMEM26, TMEM268, TMEM65, TMEM70, TMEM80, TMEM8B, TMPO, TMPRSS5, TMPRSS9, TNFAIP6, TNFRSF10C, TNFRSF18, TNFSF13, TNFSF4, TNK1, TNKS, TNNI3K, TNRC6C, TNS2, TOGARAM1, TOGARAM2, TOM1L1, TOMM7, TOP3A, TOP3B, TOP6BL, TOX4, TPM1, TPM2, TRABD, TRAF1, TRAPPC4, TREX1, TRIB3, TRIM25, TRIM27, TRIM35, TRIM41, TRIM58, TRIM65, TRIM66, TRIOBP, TRIP4, TRIT1, TRMO, TRMT6, TRMT61B, TRPM3, TRPT1, TRPV2, TRPV3, TSEN34, TSFM, TSGA10, TSLIG3C, TSNARE1, TSPAN11, TSPAN17, TSPAN32, TSPAN8, TSPAN9, TSSK6, TSTD1, TTC12, TTC16, TTC23, TTC3, TTC32, TTC34, TTC4, TTF2, TTI1, TTLL1, TTLL12, TTLL6, TUBA1C, TUBA3D, TULP2, TULP3, TUT4, TVP23B, TVP23C, TWSG1, TXLNB, TXNDC16, TXNL4B, TXNRD2, TYSND1, TYW1, TYW5, U2AF1L4, UBE2E1, UBE2G1, UBE2G2, UBE2Z, UBXN2A, UCHL3, UCK1, UFSP2, ULBP2, ULK4, UMODL1, UNK, UPK3BL1, UQCRH, UQCRHL, URB1, UROS, USP3, USP36, UST, UTP18, UTP20, UTP25, UTP4, UVSSA, VAPB, VARS2, VAX1, VILL, VIPR2, VIRMA, VMA12, VN1R1, VPS11, VPS26A, VPS28, VPS35L, VPS8, VSIG2, VSIG8, VSTM2B, VSX1, VWA5B2, VWA8, WARS2, WASHC1, WASHC2A, WBP2NL, WDR11, WDR18, WDR25, WDR27, WDR6, WDR73, WDR88, WDR91, WDR97, WDSUB1, WFIKKN1, WIPF1, WIPI1, WNT2B, WNT3, WWOX, WWP2, XAF1, XKR9, XRCC2, XRCC5, XRRA1, YBEY, YEATS4, YJU2, YTHDC2, ZBED11, ZBTB12, ZBTB35, ZC3H3, ZC3HC1, ZCRB1, ZCWPW1, ZDHHC12, ZDHHC3, ZDHHC6, ZEB1, ZFAND1, ZFAT, ZFP2, ZFP41, ZFP69, ZFP82, ZFYVE27, ZIC5, ZIM2, ZKSCAN3, ZKSCAN8, ZMYND12, ZNF100, ZNF107, ZNF124, ZNF155, ZNF17, ZNF175, ZNF177, ZNF180, ZNF181, ZNF184, ZNF200, ZNF208, ZNF212, ZNF236, ZNF257, ZNF266, ZNF268, ZNF273, ZNF286A, ZNF296, ZNF30, ZNF302, ZNF304, ZNF317, ZNF320, ZNF33B, ZNF34, ZNF347, ZNF404, ZNF407, ZNF415, ZNF417, ZNF419, ZNF425, ZNF429, ZNF44, ZNF45, ZNF467, ZNF471, ZNF493, ZNF496, ZNF501, ZNF502, ZNF506, ZNF507, ZNF514, ZNF519, ZNF528, ZNF534, ZNF536, ZNF543, ZNF549, ZNF552, ZNF559, ZNF559-ZNF177, ZNF570, ZNF578, ZNF580, ZNF584, ZNF585B, ZNF586, ZNF589, ZNF593, ZNF593OS, ZNF600, ZNF607, ZNF610, ZNF626, ZNF639, ZNF649, ZNF660, ZNF665, ZNF667, ZNF668, ZNF669, ZNF681, ZNF682, ZNF696, ZNF697, ZNF709, ZNF714, ZNF718, ZNF728, ZNF737, ZNF746, ZNF747, ZNF749, ZNF761, ZNF773, ZNF786, ZNF787, ZNF813, ZNF83, ZNF845, ZNF85, ZNF880, ZNF93, ZNF98, ZNG1A, ZNHIT6, ZP3, ZSCAN18, ZSCAN21, ZSCAN23, ZSCAN26, ZSCAN31, ZSCAN9, ZSWIM7, ZWILCH, ZWINT

Column: 42003_2023_4791_MOESM17_ESM.xlsx-Neuron_Robustness_Score-Symbol
Caption: downstream subnetworks. See also Supplementary Fig. 5. c, d The top 50 out of **15**  Supplementary Data 15
Genes (49): AARSD1, ABHD14A, ACOX2, ATP1A1, ATP6V1A, BEX1, BSCL2, CHGB, CRYM, CTDSP2, DCAF12, ELK4, FSCN3, GNG3, HP1BP3, ICA1, ITGB8, ITPR1, JMJD6, KCNC1, KIF7, KMT2C, LRP4, MAP1B, MRAS, MTR, NBEA, NDRG4, NSF, OPCML, OXR1, PNMA8B, PPP1CC, PPP1R15B, RAB3A, RHBDD2, RTN3, SLC25A45, SLC9A6, SNX33, STMN2, SV2B, SYNJ1, TBL1X, TCF12, UNC5A, USP31, XPO1, YWHAZ

Column: 42003_2023_4791_MOESM17_ESM.xlsx-Neuron_Robustness_Score-hgnc_id; 42003_2023_4791_MOESM17_ESM.xlsx-Neuron_Robustness_Score-ensembl_gene_id
Caption: downstream subnetworks. See also Supplementary Fig. 5. c, d The top 50 out of **15**  Supplementary Data 15
Genes (49): AARSD1, ABHD14A, ACOX2, ATP1A1, ATP6V1A, BEX1, BSCL2, CHGB, CRYM, CTDSP2, DCAF12, ELK4, FSCN3, GNG3, HP1BP3, ICA1, ITGB8, ITPR1, JMJD6, KCNC1, KIF7, KMT2C, LRP4, MAP1B, MRAS, MTR, NBEA, NDRG4, NSF, OPCML, OXR1, PNMA8B, PPP1CC, PPP1R15B, RAB3A, RHBDD2, RTN3, SLC25A45, SLC9A6, SNX33, STMN2, SV2B, SYNJ1, TBL1X, TCF12, UNC5A, USP48, XPO1, YWHAZ

Column: 42003_2023_4791_MOESM17_ESM.xlsx-Neuron_Impact_Score-Symbol
Caption: downstream subnetworks. See also Supplementary Fig. 5. c, d The top 50 out of **15**  Supplementary Data 15
Genes (49): ALDH2, ANKRD36, ARF5, ATP1B1, ATP6V1B2, BCL2, BEX3, CBL, CCT6B, CGGBP1, CHST11, CIRBP, CLDN15, DCAF12, DENND6B, DHX57, EGLN1, ENOSF1, FIBP, FMNL2, FSCN3, GABARAPL1, GRIA3, HP1BP3, ICA1, JMJD6, LHX4, LRP4, MRAS, NSF, NUDT2, PAK1, PAPOLA, PCYOX1L, PPP1CC, PPP1R15B, RAB9A, RBM14-RBM4, RBM4, REX1BD, SLC25A45, SLC5A3, STXBP1, TAB1, TLN1, TMEM184B, TRIM8, USP21, YAP1

Column: 42003_2023_4791_MOESM17_ESM.xlsx-Neuron_Impact_Score-hgnc_id; 42003_2023_4791_MOESM17_ESM.xlsx-Neuron_Impact_Score-ensembl_gene_id
Caption: downstream subnetworks. See also Supplementary Fig. 5. c, d The top 50 out of **15**  Supplementary Data 15
Genes (49): ALDH2, ANKRD36, ARF5, ATP1B1, ATP6V1B2, BCL2, BEX3, CBL, CCT6B, CGGBP1, CHST11, CIRBP, CLDN15, DCAF12, DENND6B, DHX57, EGLN1, ENOSF1, FIBP, FMNL2, FSCN3, GABARAPL1, GRIA3, HP1BP3, ICA1, JMJD6, LHX4, LRP4, MRAS, NSF, NUDT2, PAPOLA, PCYOX1L, PKN1, PPP1CC, PPP1R15B, RAB9A, RBM14-RBM4, RBM4, REX1BD, SLC25A45, SLC5A3, STXBP1, TAB1, TLN1, TMEM184B, TRIM8, USP25, YAP1
